Paper: PMC13809295
Source: Rummagene, which extracts columns of genes from supplementary tables. Genes are given as human symbols even where the study used another organism, and not in the table's order.

Column: 10654_2026_1430_MOESM2_ESM.xlsx-S7-Unnamed_3
Genes (135): INPP5D, PMVK, KCNS3, SNX1, CD2AP, ABI3, TREM2, SMAD4, KPNA1, GBA1, EPDR1, JAZF1, RASGEF1C, DOC2A, SPPL2A, IP6K2, CYYR1, PTPRN2, CYRIB, WNT3, PLEKHA1, NOD2, GCH1, ABCA7, BAG3, G2E3, PLCG2, FERMT2, RBCK1, IGSF9B, KCNIP3, DLG2, BCKDK, APOE, STK39, BRIP1, DNAH17, RIT2, TMEM106B, BST1, TPCN1, HIP1R, C9orf72, TMEM175, ABCA1, ITGA8, RETREG3, CRHR1, INPP5F, APP, PTK2B, WDR12, APH1B, FAM47E, COG3, BLNK, SORL1, LILRB2, HLA-DRB1, UBTF, NCK2, SIPA1L2, LCORL, LRRK2, CTSH, SYT17, KIF5A, RNF141, ITPKB, SLC24A4, MYO15A, MOBP, SCAF11, VAMP4, CTSB, SLC2A4RG, MS4A4E, RPS6KL1, GRN, CLU, MCCC1, SORT1, GAK, TBK1, RPS12, SHARPIN, IL34, BIN1, CASS4, SOD1, MED12L, BIN3, CFAP410, GBF1, MME, PRKD3, CLCN3, CD19, OARD1, HLA-DQB1, SH3GL2, CRLS1, SETD1A, IDUA, SLC9A8, ANKH, SCARB2, CAB39L, TRIM40, RAB29, TMEM163, UNC13A, SPTSSB, ELOVL7, ICA1, WDR81, TNIP1, MIPOL1, RHOH, GPNMB, UBAP2, SIGLEC11, KLF16, FAM171A2, CHRNB1, C5orf24, TSPAN14, UMAD1, SPI1, MAP4K4, DYRK1A, ERGIC1, NUCKS1, PAM, ASXL3
